Paper: PMC4500567
Source: Rummagene, which extracts columns of genes from supplementary tables. Genes are given as human symbols even where the study used another organism, and not in the table's order.

Column: pone.0132675.s001.xlsx-Fig_A_S1_p_0_05-Variable; pone.0132675.s001.xlsx-Fig_A_S1_p_0_001-Variable; pone.0132675.s001.xlsx-Fig_B_S1_p_0_05-Variable; pone.0132675.s001.xlsx-Fig_B_S1_p_0_001-Variable
Caption: **S1A Fig**  Matrices of correlations highlighted with significance between gene pairs corresponding to heat maps during Development (A) and Aging (B).Correlations highlighted in green are significant at p < 0.05 and p < 0.001 shown on separate tabs.(XLSX)  Click here for additional data file
Genes (49): INPPL1, PLCD1, PTGS2, MTM1, IMPA2, CYTH3, PIK3C2A, IP6K1, INPP4A, OCRL, CDIPT, PIK3CB, PIK3R1, MTMR14, SYNJ1, PTEN, DGKE, DAGLA, SLC5A3, SYNJ2, PIK3C3, IPMK, PI4KB, ISYNA1, PI4K2A, ITPK1, PLA2G4A, PIP4P1, ITPKB, PIP4K2A, PIK3R4, PIK3R3, PIP5K1C, INPP1, SLC2A13, INPP5A, IPPK, PLCB1, PRKCA, TAMALIN, PIK3R2, PIP5K1A, MINPP1, SACM1L, PIK3CA, PIK3C2B, PRKCD, AKT1, IMPA1
